Paper: PMC5142013
Gene lists read by software from the paper's tables and supplementary files (Rummagene). Names were converted to human gene symbols, whatever the organism studied; row order is not kept.

Column: bbv107.nxml--Dysregulated_FFLs
Caption: gene products in pan-cancer FFLs, among which 9 drugs had the ATC code L01 (**Table 2**)  FDA-approved drugs that targeted genes in the pan-cancer FFLsERBB2CCND1, JUNBCL2LDLRJUNTP53MMP9CREB1
Genes (9): SNAI2, TP53, EGR1, JUN, E2F1, JUNB, JUND, TWIST1, ETS1

Column: bbv107.nxml--Unnamed_3
Caption: gene products in pan-cancer FFLs, among which 9 drugs had the ATC code L01 (**Table 2**)  FDA-approved drugs that targeted genes in the pan-cancer FFLsERBB2CCND1, JUNBCL2LDLRJUNTP53MMP9CREB1
Genes (15): ZFP36, CCND3, MSH2, MMP9, BRCA1, CCND1, BCL2, CCND2, NDRG2, CCNE1, DAXX, ZEB1, ERBB2, LDLR, HPGD

Column: bbv107.nxml--Target
Caption: gene products in pan-cancer FFLs, among which 9 drugs had the ATC code L01 (**Table 2**)  FDA-approved drugs that targeted genes in the pan-cancer FFLsERBB2CCND1, JUNBCL2LDLRJUNTP53MMP9CREB1
Genes (7): LDLR, JUN, CREB1, ERBB2, MMP9, BCL2, TP53
